Paper: PMC12399767 (part 1 of 2)
Gene lists read by software from the paper's tables and supplementary files (Rummagene). Names were converted to human gene symbols, whatever the organism studied; row order is not kept.

Column: 41598_2025_15539_MOESM1_ESM.xlsx-Asthma_Gene_List-Unnamed_5
Genes (998): A2M, ABCA1, ABCB1, ABI3BP, ABL1, ACAA1, ACE, ACE2, ACKR1, ACO1, ACSL3, ACVR1, ADA, ADAM12, ADAM33, ADAM8, ADAMTS9, ADCY3, ADCY6, ADCY9, ADCYAP1R1, ADGRL1, ADH1B, ADH5, ADIPOQ, ADM, ADORA1, ADORA2A, ADRB2, ADRB3, AGER, AGL, AHR, AIMP1, AKR1B1, AKR1C3, AKT2, ALDH2, ALOX15, ALOX5, ALOX5AP, AMBN, AMBP, AMFR, ANGPT1, ANGPT2, ANK1, ANXA1, ANXA2, ANXA5, AOC1, APOA1, APOE, APOH, AQP1, AQP5, AR, AREG, ARG1, ARG2, ARRB2, ASB3, ATF6, ATF6B, ATG3, ATG5, ATG7, ATP2A2, ATPAF1, AXL, BATF, BAX, BCL2, BCL2L1, BDKRB1, BDKRB2, BDNF, BECN1, BIRC3, BIRC5, BLK, BLTP1, BMPR1B, BMPR2, BNIP3, BPI, BPIFA1, BSG, BST1, BST2, BTK, BTNL2, C11orf71, C3, C3AR1, C4A, C5, C5AR1, C6orf118, CA10, CACNG6, CALCA, CAMP, CASP1, CASP10, CASP3, CASP8, CASR, CAT, CAV1, CBL, CBX4, CCL1, CCL11, CCL15, CCL17, CCL18, CCL19, CCL2, CCL20, CCL21, CCL22, CCL24, CCL26, CCL27, CCL28, CCL3, CCL3L1, CCL5, CCL7, CCN2, CCNB1, CCND1, CCR1, CCR10, CCR2, CCR3, CCR4, CCR5, CCR6, CCR7, CCR9, CD14, CD163, CD1D, CD200, CD209, CD247, CD27, CD274, CD276, CD28, CD38, CD4, CD40, CD44, CD46, CD48, CD53, CD69, CD86, CD8A, CD93, CDH1, CDH13, CDH23, CDHR3, CDK2, CEACAM3, CEACAM6, CEBPB, CFD, CFH, CFL1, CFTR, CHD7, CHI3L1, CHIA, CHIT1, CHML, CHRM1, CHRM2, CHRM3, CHRNA3, CHRNA5, CHRNA7, CISH, CLC, CLCA1, CLDN5, CLDN7, CLEC16A, CLU, CMA1, CNKSR3, CNTLN, COL1A1, COL1A2, COL26A1, COL4A1, COL6A5, COMMD10, COMT, CP, CPA3, CPS1, CRB1, CRCT1, CREB1, CRHR1, CRHR2, CRIM1, CRISPLD2, CRLF2, CRP, CRTAM, CSF1R, CSF2, CSF3, CSMD1, CTCF, CTH, CTLA4, CTNNA1, CTNNA3, CTNNB1, CTNND2, CTSS, CTTN, CX3CL1, CX3CR1, CXCL1, CXCL10, CXCL12, CXCL13, CXCL17, CXCL8, CXCR1, CXCR2, CXCR3, CXCR4, CXCR5, CYBA, CYBB, CYP11A1, CYP1A1, CYP1B1, CYP27B1, CYP2C19, CYP2D6, CYP2E1, CYP2J2, CYP2R1, CYP3A4, CYP3A5, CYSLTR1, CYSLTR2, DAD1, DAG1, DAP3, DCBLD2, DCLK1, DDO, DDX1, DEFB1, DEFB4A, DEFB4B, DENND1A, DENND1B, DEUP1, DGKA, DGKH, DLEU7, DMRT1, DNAH5, DNASE1L3, DOCK10, DPP10, DPP4, DTD1, DUOX1, DUSP1, DUSP10, EBI3, EDIL3, EDN1, EDNRB, EFNA1, EFR3B, EGF, EGFR, EGR1, ELANE, ELF5, ELN, ELP1, EMSY, ENPP1, ENPP2, ENPP3, EPHX1, EPO, EPX, ERBB4, ESM1, ESR1, ETS1, ETV4, F10, F13A1, F2, F2R, F2RL1, F3, FABP5, FADS2, FAM167A, FASLG, FBLN1, FBXL7, FCER1A, FCER2, FCGR2A, FCGR2B, FCGR3A, FCRL3, FCRL5, FFAR2, FFAR3, FGA, FGB, FGF2, FGF7, FGFBP1, FGFBP2, FGFR2, FGG, FHL2, FKBP5, FLG, FLRT2, FLT3LG, FMR1, FN1, FOXA2, FOXA3, FOXO1, FOXO3, FOXP3, FPR2, FSIP1, FSTL1, FTL, FURIN, FUT2, FYN, G6PD, GAB1, GATA2, GATA3, GC, GCLC, GGT1, GHRL, GJA1, GLCCI1, GLP1R, GLRX, GNA12, GNGT1, GNGT2, GRK5, GRN, GSDMA, GSDMB, GSDMD, GSTA1, GSTK1, GSTM1, GSTM3, GSTO2, GSTP1, GSTT1, GZMA, GZMB, HAS2, HAVCR1, HAVCR2, HDAC2, HDAC4, HDC, HERC5, HEXB, HHIP, HIF1A, HIPK3, HLA-B, HLA-C, HLA-DOA, HLA-DPA1, HLA-DPB1, HLA-DQA1, HLA-DQA2, HLA-DQB1, HLA-DRA, HLA-DRB1, HLA-E, HLA-G, HLX, HMGB1, HMGCR, HMOX1, HNMT, HPGDS, HPSE2, HRH1, HRH4, HSD3B1, HSP90B1, HSPB1, HSPD1, HTR2A, HTR3A, HTR4, ICAM1, ICOS, ICOSLG, IDO1, IFIH1, IFNA1, IFNB1, IFNG, IFNGR1, IFNL1, IFRD1, IGFBP3, IGSF3, IKZF2, IKZF3, IKZF4, IL10, IL10RB, IL11, IL11RA, IL12A, IL12B, IL13, IL13RA1, IL15, IL16, IL17A, IL17C, IL17F, IL17RA, IL17RB, IL17RE, IL18, IL18BP, IL18R1, IL18RAP, IL19, IL1A, IL1B, IL1R1, IL1R2, IL1RAPL1, IL1RN, IL2, IL20, IL21, IL22, IL23A, IL23R, IL25, IL26, IL27, IL2RA, IL2RB, IL3, IL31, IL33, IL33R, IL36A, IL36B, IL36G, IL36RN, IL37, IL38, IL4, IL4R, IL5, IL5RA, IL6, IL6R, IL6ST, IL7, IL7R, IL9, IL9R, INHA, INHBA, INPP4A, INSIG2, IRAK3, IRAK4, IRF1, IRF3, IRF4, IRF7, ITGA2, ITGA4, ITGB1, ITGB2, ITGB3, ITGB4, ITK, ITLN1, JAG1, JAG2, JAK1, JAK2, KANK1, KCNIP4, KCNMB1, KDM4B, KDR, KIF3A, KIFC1, KIR2DL2, KIR2DL3, KIR2DL4, KIR2DS2, KIT, KITLG, KLF2, KLHL5, KLK3, KLK5, KLK9, LAMA3, LAMA4, LAMB3, LAMC2, LCN2, LEP, LEPR, LGALS1, LGALS13, LGALS3, LGALS7, LGALS9, LPIN2, LRG1, LRP1, LRRC32, LTA, LTA4H, LTB4R, LTB4R2, LTBP1, LTC4S, LTF, LY86, LY96, LYN, LYNX1, LYRM9, MALT1, MAML3, MAP2K3, MAP2K4, MAP3K1, MAPK1, MAPK3, MAVS, MBL2, MCAM, MED24, MEFV, MEOX1, METTL24, MFAP4, MIB1, MIF, MKLN1, MMP1, MMP12, MMP16, MMP2, MMP21, MMP25, MMP28, MMP3, MMP7, MMP9, MPL, MPO, MR1, MRC1, MRGPRX2, MRPL42, MS4A2, MTHFR, MTNR1A, MUC1, MUC19, MUC2, MUC22, MUC4, MUC5AC, MUC5B, MUC7, MUSK, MYADM, MYB, MYCN, MYD88, MYH11, MYH15, MYLK, NAGA, NAT1, NAT2, NDFIP1, NEIL1, NFAT5, NFATC1, NFATC2, NFATC2IP, NFE2L2, NFIA, NFKB1, NFKBIA, NGF, NHERF1, NIBAN1, NKX2-1, NLRP1, NLRP3, NLRP4, NOD1, NOD2, NOS1, NOS2, NOS3, NOTCH1, NOTCH2, NOTCH4, NOX4, NPPA, NPS, NPSR1, NPY, NQO1, NR3C1, NR3C2, NR4A3, NTF3, NTF4, NTRK2, OCA2, OPN3, OPRK1, OPRM1, OR2AG2, OR6X1, ORMDL3, OSM, OXA1L, OXSR1, P2RX7, P2RY12, P2RY13, P2RY2, PAFAH1B1, PARK7, PARP1, PBX2, PCDH1, PCDH15, PCDH20, PCDH9, PDCD1, PDCD1LG2, PDCD4, PDE11A, PDE4D, PDE8A, PDE9A, PDHA1, PEBP1, PECAM1, PGAP3, PHF11, PI3, PIK3CD, PIM2, PIN1, PKDCC, PKM, PLA2G10, PLA2G2A, PLA2G4A, PLA2G7, PLA2R1, PLAU, PLAUR, PLD1, PLD2, PLXNA4, PMCH, PMEL, PNMT, PON1, PON2, POSTN, PPARG, PPL, PPP1R12B, PPP5C, PRG2, PRKAA2, PRKCA, PRKCE, PRKCQ, PRKG1, PRMT1, PROC, PROS1, PSAP, PSMD3, PSORS1C1, PTEN, PTGDR, PTGDR2, PTGER2, PTGER3, PTGER4, PTGES, PTGS1, PTGS2, PTHLH, PTPN22, PTPN6, PTPRD, PTPRE, PTTG1IP, PTX3, PYHIN1, RAB11FIP2, RAC1, RACK1, RAD50, RAMP1, RANBP6, RAP1GAP2, RARRES2, RASGRP4, RBM17, RBP4, RETN, RETNLB, RGS2, RGS4, RGS5, RGS7BP, RHOA, RIGI, RIOX2, RIPK2, RNASE2, RNASE3, RNF39, RORA, RORC, RPS6KA1, RUNX2, RUNX3, RYR2, S100A8, S100A9, S100B, S1PR1, S1PR3, SCG3, SCGB1A1, SCGB1C1, SCGB1D4, SCGB3A2, SDC4, SELE, SELL, SELP, SEMA3A, SEMA3D, SEMA3E, SEMA4A, SEMA7A, SERBP1, SERPINA1, SERPINB10, SERPINB2, SERPINB3, SERPINB4, SERPINB5, SERPINE1, SERPINE2, SETD7, SETDB2, SFRP4, SFTPA1, SFTPA2, SFTPB, SFTPC, SFTPD, SH2B3, SHH, SIGIRR, SIGLEC8, SIM2, SIRT1, SIX1, SKP2, SLC11A1, SLC22A4, SLC22A5, SLC24A2, SLC24A3, SLC25A46, SLC26A4, SLC26A9, SLC30A4, SLC30A8, SLC44A1, SLC6A11, SLC6A4, SLC6A7, SLPI, SLURP1, SMAD2, SMAD3, SMARCA4, SMARCD1, SMC3, SOCS1, SOCS3, SOCS5, SOD1, SOD2, SOD3, SOX18, SOX2, SOX9, SPATS2L, SPDEF, SPINK5, SPMIP3, SPON2, SPP1, SPRR2B, SPRY2, SPTBN2, SRGAP3, SSH1, ST6GAL1, STARD13, STAT1, STAT2, STAT3, STAT4, STAT5A, STAT5B, STAT6, STIP1, STK10, STOML2, SVEP1, SYNE2, SYNPO2, TAC1, TAC3, TAC4, TACR1, TACR2, TAF7, TAFA2, TAGLN, TAGLN2, TAOK3, TBCD, TBX21, TBXA2R, TBXT, TEK, TET1, TFF2, TGFA, TGFB1, TGFB2, TGFBR1, TGFBR2, TGFBR3, TGM2, THBS1, TIMD4, TIMP1, TIPE2, TJP1, TLE4, TLN1, TLR1, TLR10, TLR2, TLR3, TLR4, TLR5, TLR6, TLR7, TLR8, TLR9, TNC, TNF, TNFAIP3, TNFRSF10B, TNFRSF11B, TNFRSF13B, TNFRSF14, TNFRSF1A, TNFRSF1B, TNFRSF4, TNFRSF6B, TNFSF10, TNFSF12, TNFSF13B, TNFSF14, TNFSF15, TNFSF4, TNS1, TNXB, TOLLIP, TP53, TPO, TPSAB1, TPSB2, TPSD1, TPSG1, TPT1, TREM1, TRG, TRIM8, TRPA1, TRPC1, TRPC3, TRPM3, TRPM8, TRPV1, TRPV2, TRPV4, TSBP1, TSLP, TSPO, TTC19, TUSC3, TWIST1, TXN, UBE3C, UGT1A6, UNC119, USP15, UTS2, VAV3, VCAM1, VDR, VEGFA, VSIR, VTN, WDR36, WFDC2, WNT3A, WNT5A, XCL1, XDH, XIAP, XKR6, XPR1, XRCC1, XRCC3, YAP1, ZBTB10, ZBTB38, ZFP36, ZNF331, ZNF365, ZNF432, ZNF665, ZNF71, ZPBP2, ZYX

Column: 41598_2025_15539_MOESM1_ESM.xlsx-Bronchiectasis_Gene_List-Unnamed_5; 41598_2025_15539_MOESM2_ESM.xlsx-Bronchitis_Results_Shiny_GO-Unnamed_0
Genes (25): ADRB2, CFTR, CXCR1, ELANE, FCN2, FUT2, HLA-C, IFIH1, IFNG, JMJD6, MBL2, MMP1, MMP8, MMP9, NEK10, NFKBIA, SCNN1A, SCNN1B, SCNN1G, SERPINA1, TAP1, TAP2, TLR2, TRAF3IP2, WFDC2

Column: 41598_2025_15539_MOESM1_ESM.xlsx-COPD_Gene_List-Unnamed_5; 41598_2025_15539_MOESM2_ESM.xlsx-COPD_Results_Shiny_GO-Table-2_List_of_differentially_expressed_genes_with_respect_to_the_total_number_of_reported_mapped_genes
Genes (508): ABCA1, ABCA3, ABCB1, ABCC1, ACE, ACE2, ACKR2, ADA, ADAM15, ADAM33, ADAM8, ADAM9, ADAMTS13, ADCY2, ADIPOQ, ADM, ADORA2A, ADORA2B, ADRB2, AGER, AHSG, AIMP1, AKAP12, AKAP5, ALK, ALOX15, ALPL, ANGPT2, ANGPTL4, ANK3, ANXA1, ANXA5, AOC3, AP3D1, APEX1, APOM, AQP5, ARCN1, ASTN2, ATF4, ATF6, ATG16L1, ATP2A1, ATP2A2, AVP, B2M, BAMBI, BDNF, BNIP3L, BPI, BPIFA1, BPIFB1, BSG, BST1, C5, CA4, CALCA, CALN1, CAMP, CAPN1, CAT, CAV1, CCL11, CCL13, CCL18, CCL2, CCL22, CCL3, CCL5, CCL7, CCND1, CCNL1, CCR1, CCR2, CCR5, CD14, CD163, CD200, CD22, CD24, CD28, CD4, CD8A, CD96, CDC42, CDC6, CDH1, CDH13, CDH23, CDHR3, CDKN1A, CDYL, CEBPB, CFTR, CHI3L1, CHIT1, CHRM2, CHRM3, CHRNA3, CHRNA4, CHRNA5, CHRNA7, CHRNB4, CHUK, CIRBP, CLCA1, CLEC9A, COL18A1, COL1A1, COMMD10, CPXM2, CRP, CRYAB, CSF2, CST3, CSTA, CTLA4, CTNNB1, CTSG, CTSS, CX3CL1, CXCL1, CXCL10, CXCL12, CXCL13, CXCL14, CXCL8, CXCR1, CXCR2, CXCR3, CXCR4, CYBA, CYBB, CYP1A1, CYP2A6, CYP2B6, CYP2E1, CYSLTR1, DAB2IP, DBH, DDX1, DEFB1, DEFB4A, DKK1, DNER, DOCK1, DPP4, DRD2, EDN1, EGFR, EGLN2, EGR1, ELANE, ELMO1, ELN, ENTPD1, EPAS1, EPHX1, ERCC5, ESM1, EZH2, F2R, F2RL1, FABP4, FAM13A, FAS, FBLN5, FBXO32, FBXO38, FCGR1A, FGA, FGB, FGF10, FGF2, FGF7, FGFR1, FGFR2, FGG, FGL2, FLCN, FLT1, FN3K, FNDC5, FOXA1, FOXA2, FOXO1, FOXP3, FST, GALC, GATA4, GC, GCLC, GCLM, GDF11, GDF15, GGT1, GHRL, GIMAP2, GLP1R, GPX3, GSK3B, GSR, GSTCD, GSTM1, GSTO1, GSTO2, GSTP1, GSTT1, GULP1, GYPA, GZMA, HBA1, HBEGF, HCK, HCRT, HDAC2, HDAC6, HDAC7, HHIP, HIF1A, HLA-DPB1, HMGB1, HMOX1, HNRNPD, HP, HSP90AA1, HSP90AB1, HSP90B1, HSPA12A, HSPA1A, HSPA4, HSPB1, HTR4, HYKK, ICAM1, IDO1, IFIT3, IFNB1, IFNG, IFNL3, IFNL4, IGF1, IGFBP5, IGFBP7, IGSF3, IKBKB, IL10, IL10RA, IL12A, IL13, IL16, IL17A, IL17C, IL17F, IL17RA, IL18, IL19, IL1A, IL1B, IL1RN, IL2, IL22, IL2RA, IL32, IL33, IL33R, IL4R, IL5, IL6, IL6R, IREB2, ITGAL, ITGAM, ITGB2, ITIH4, JUN, KL, KLF5, KLRC2, KRAS, KRT18, LCN1, LCN2, LEP, LEPR, LILRB4, LMNB1, LRP1B, LRP5, LTA, LTA4H, LYN, LYNX1, MAML3, MAP2K7, MAP3K19, MAP3K5, MAPK1, MAPK14, MARCO, MBD2, MBL2, MCAM, MERTK, MGAT5, MIF, MMP1, MMP12, MMP13, MMP2, MMP25, MMP3, MMP7, MMP8, MMP9, MOCS3, MPO, MSH6, MSR1, MSTN, MT-CO2, MTOR, MUC1, MUC5AC, MUC5B, MUC8, MYCN, NAMPT, NAT2, NCOA4, NFE2L2, NFKB1, NFKBIA, NKRF, NME9, NNMT, NOD1, NOD2, NOS2, NOS3, NOTCH3, NOX4, NPPB, NR1I2, NR2C2, NR3C1, NR4A3, NTF3, NUCB2, NUDT12, OGG1, ORAI3, PAPPA, PARP1, PDCD1, PDE4A, PDE4D, PDGFRB, PIGR, PIK3CA, PIK3CD, PIK3CG, PIK3R3, PINK1, PLA2G2D, PLA2G7, PLAU, PLAUR, PLCE1, PLTP, PON1, POSTN, PPARG, PPARGC1A, PPIA, PRKCA, PRKCZ, PRKN, PRMT7, PRTN3, PTAFR, PTEN, PTGS2, PTH, PTX3, QKI, RAB4B, RAPGEF3, RELA, RELB, RETN, RIGI, RNASE2, RNASE3, RNF150, ROBO2, ROCK1, ROMO1, RORA, RORC, RTEL1, S100A4, S100A9, S1PR5, SAA1, SCFD2, SCGB1A1, SDC1, SELL, SERPINA1, SERPINA12, SERPINA7, SERPINE1, SERPINE2, SERPINF1, SESN2, SFRP2, SFRP5, SFTPA1, SFTPB, SFTPC, SFTPD, SGMS1, SGMS2, SIGLEC14, SIGLEC8, SIRT1, SIRT3, SIRT6, SLC24A3, SLC26A4, SLC6A3, SLC6A4, SLIT2, SMAD3, SMAD7, SNAI1, SNAI2, SOCS5, SOD1, SOD2, SOD3, SOX1, SOX5, SPDEF, SPP1, SREK1, SRF, SUMF1, SUV39H1, TACR2, TACSTD2, TAFA2, TET1, TET2, TET3, TFAM, TGFB1, TGFB2, TGFBR3, THSD4, TIMP1, TLR2, TLR3, TLR4, TLR5, TLR7, TLR8, TLR9, TMEM26, TNC, TNF, TNFRSF10B, TNFRSF11A, TNFRSF11B, TNFRSF1B, TNFRSF8, TNFSF10, TNFSF11, TNFSF13B, TNNT2, TNS1, TP53, TREM1, TRIB2, TRIM63, TRPM8, TRPV1, TSLP, TUG1, USH2A, VCAM1, VCAN, VDR, VEGFA, VEPH1, VSIR, WNT5A, WNT5B, XBP1, XDH, XRCC1, XRCC5, YY1, ZBTB9, ZFP36, ZKSCAN5, ZNF143

Column: 41598_2025_15539_MOESM1_ESM.xlsx-pulmonary_fibrosis_Gene_List-Unnamed_5; 41598_2025_15539_MOESM2_ESM.xlsx-PF_Results_Shiny_GO-Table-2_List_of_differentially_expressed_genes_with_respect_to_the_total_number_of_reported_mapped_genes
Genes (501): ABCA3, ACADVL, ACD, ACE, ACE2, ACHE, ACP5, ADAM33, ADAR, ADARB1, ADGRE5, ADGRG1, ADIPOQ, ADORA2B, AEBP1, AGER, AGT, AGTR1, AHR, AIM2, AKAP13, AKT1, AKT2, ALCAM, ALOX5, ALOX5AP, ANXA1, ANXA2, ANXA5, AP3B1, ARHGDIA, ARHGEF3, ASS1, ATP11A, ATP1B1, AXL, B2M, B3GAT1, BAG3, BARD1, BDKRB1, BDNF, BECN1, BMPR2, BRAF, BRCA2, BRD4, BRSK2, BTNL9, C3, CASP1, CAV1, CCL11, CCL19, CCL2, CCL21, CCL5, CCN2, CCN4, CCND1, CD163, CD1C, CD226, CD247, CD274, CD276, CD36, CD44, CD59, CDC27, CDCP1, CDH1, CDH11, CDKN1A, CDKN1B, CDKN2A, CEBPA, CEMIP, CFL1, CFLAR, CGAS, CHI3L1, CHIT1, CHRM3, CLDN5, CLU, COL18A1, COL1A1, COL3A1, COMP, CPT1A, CR1, CR2, CRHR1, CRLF1, CSF1, CSF3R, CSMD1, CSRP1, CST3, CTHRC1, CTNNA3, CTNNB1, CX3CL1, CX3CR1, CXCL10, CXCL11, CXCL12, CXCL13, CXCL14, CXCL16, CXCL5, CXCL8, CXCL9, CXCR2, CXCR4, CYCS, CYP2C9, DCK, DDAH1, DDIT3, DDR2, DEFB1, DEPTOR, DKC1, DKK1, DKK4, DNM1L, DOCK2, DPP9, DROSHA, DSP, DUSP10, E2F1, EBF3, ECT2, EDN1, EGR1, EHMT2, ELMOD2, ELN, ELOVL6, EP300, ERBB2, ERBB3, ERN1, ERN2, ETS2, EXOSC10, EZH2, F2, F2R, F2RL1, F2RL2, FAM111B, FAM13A, FAS, FBXW7, FCGR2A, FCGR3B, FGF1, FGF18, FGF23, FGF7, FGF9, FGFR1, FKBP11, FLT1, FOS, FOSL2, FOXA2, FOXM1, FOXO3, FPR1, FST, FZD1, FZD6, GATA6, GDE1, GDF15, GHRL, GPR87, GPX4, GREM1, GRHL1, GSTM1, GSTT1, HAS2, HAVCR2, HBA1, HBB, HDAC3, HDAC4, HDAC8, HDAC9, HEY1, HFE, HGF, HIF1A, HIF3A, HIPK2, HLA-A, HLA-B, HLA-DQB1, HLA-DRB1, HMGA2, HMGB1, HMOX1, HOPX, HPS4, HSF1, HSP90AA1, HSP90AB1, HSPA1A, HSPA1B, HSPA1L, HSPA4, HSPA5, HSPB1, HTRA1, HYAL1, IFNG, IFNL3, IGF1, IGF1R, IGF2, IGFBP1, IGFBP2, IGFBP3, IGFBP5, IL11, IL12B, IL13, IL17A, IL18, IL18R1, IL1A, IL1B, IL1RN, IL24, IL25, IL2RA, IL33, IL38, IL4, IL5, IL6, IL6ST, IL7, IL9, ING4, INHBB, IRAK1, IRAK3, ITGAV, ITGB3, IVD, JAG1, JAK2, JUN, JUP, KANSL1, KCNJ2, KCNMB1, KIF15, KL, KLF4, KLRK1, LAMA3, LCLAT1, LEP, LGALS3, LGALS9, LIN28B, LMNA, LOXL1, LOXL2, LPAR1, LRP5, LRRC34, LTBP2, MAD1L1, MAPK1, MAPK14, MAPK7, MAPK8, MAPT, MAS1, MCAM, MCU, MDGA2, MECP2, MERTK, MET, METAP2, MICA, MID1, MIF, MMP1, MMP10, MMP12, MMP14, MMP2, MMP28, MMP3, MMP7, MMP9, MRC2, MSMB, MSR1, MSRA, MTOR, MUC1, MUC16, MUC2, MUC4, MUC5AC, MUC5B, MUTYH, MYC, NCF1, NCF2, NEDD4, NEDD4L, NES, NEU3, NFE2L2, NFKB1, NHLRC2, NHP2, NLRP1, NLRP3, NOD2, NOTCH4, NOX1, NOX4, NREP, NTF3, NTF4, NTRK2, NUDT21, NUMB, OGG1, OGN, PAPPA, PARN, PARP1, PDCD1, PDCD5, PDGFRB, PFKFB3, PHGDH, PIK3CG, PIM1, PINK1, PIP, PLAU, PLLP, POSTN, POT1, PPARG, PPP2CA, PRKCD, PRKD1, PRKDC, PRKN, PROS1, PTEN, PTGS2, PTPN11, PTPRJ, PTX3, QKI, RAC1, RAD51, RETNLB, RGS2, RHOA, ROBO4, ROCK2, ROR2, RPA1, RSPO2, RSPO3, RTEL1, RXFP1, S100A13, S100A2, S100A3, S100A4, S100A8, S100A9, S1PR3, SART1, SCGB1A1, SDC1, SERPINB4, SERPINE1, SERPINE2, SETD2, SETDB1, SFN, SFTPA1, SFTPA2, SFTPC, SFTPD, SHH, SHMT2, SIRT1, SIRT6, SKP2, SLIT2, SMAD2, SMAD3, SMAD4, SMARCA4, SNAI2, SOCS1, SOD1, SOD3, SPARC, SPDL1, SPHK1, SPP1, SPPL2C, SRF, SRPX2, SRSF1, SRXN1, STAT3, STC1, STH, STN1, STS, STX2, SULF2, TBK1, TCN2, TERT, TET2, TFF3, TFPI, TGFA, TGFB1, TGFBR2, TGM2, THY1, TIMP1, TIMP3, TINF2, TLR2, TLR3, TLR4, TLR9, TM4SF5, TMBIM6, TMPRSS11D, TMPRSS4, TNF, TNFRSF10A, TNFRSF10B, TNFRSF6B, TNFSF10, TNFSF12, TNFSF14, TOLLIP, TOP1, TP53, TP63, TPMT, TRAF6, TREM1, TRIM2, TRIM33, TSLP, TSPAN1, TUBB3, TWIST1, TXNDC5, UCHL5, USP11, USP13, USP38, VCAM1, VEGFA, VIM, VKORC1, WFDC2, WNT11, WNT3A, WNT5A, WNT7B, WWTR1, XBP1, XIAP, XRCC1, YAP1, YY1, ZCCHC8, ZEB1, ZNF467

Column: 41598_2025_15539_MOESM1_ESM.xlsx-Pulmonary_hypertension_GeneList-Unnamed_5; 41598_2025_15539_MOESM2_ESM.xlsx-PH_Results_Shiny_GO-Table-2_List_of_differentially_expressed_genes_with_respect_to_the_total_number_of_reported_mapped_genes
Genes (264): ACE, ACVRL1, ADAMTS13, ADM, ADORA2B, AGER, AGT, AKT1, ALDH2, ALOX15B, ALOX5, ANGPT1, ANGPT2, ANO1, APLN, APLNR, APOA5, APOE, AQP1, AREG, ARG1, ARHGEF6, ATP13A3, ATP2A2, ATP7A, BDNF, BIRC5, BMI1, BMP10, BMP2, BMP7, BMPR1A, BMPR1B, BMPR2, BOLA3, CASR, CAV1, CCN2, CCR2, CCR5, CD209, CD274, CD47, CD86, CFTR, CHI3L1, CLIC4, CPB2, CPS1, CRHR1, CRP, CST3, CTBP1, CX3CL1, CX3CR1, CXCL12, CXCR2, CYP2J2, DDAH1, DNMT3B, DUSP1, DUSP5, EDN1, EDN2, EDNRA, EDNRB, EGFR, EHMT1, EIF2AK4, ELN, EPAS1, EPO, ERCC3, ESR1, ESR2, EZH2, F2, F2RL1, F3, F5, FBXO32, FGA, FGF2, FGL2, FKBP1B, FN1, FOXO1, FXN, G6PD, GATA6, GDF15, GDF2, GHRL, GNB3, GREM1, GUCY2C, HAS2, HDAC1, HDAC2, HDAC3, HDAC5, HIF1A, HLA-A, HMGB1, HMOX1, HPGD, HTR2A, ID1, IFIH1, IFNGR1, IGF1, IGF1R, IGFBP2, IL13RA1, IL13RA2, IL18BP, IL1R1, IL23R, IL6, INHBA, ISCU, JAK2, JUN, KCNA5, KCNK3, KCNQ4, KLF15, KMT5B, LCN2, LDLR, LGALS3, LOXL1, LRP1, MAOA, MAP1LC3B, MAPK1, MAPK3, MAPK8, MECP2, MEP1B, MFGE8, MICAL3, MIF, MLYCD, MMP10, MMP2, MTHFR, MYD88, NAMPT, NCAPG, NFKB1, NFU1, NFYA, NKX2-5, NNMT, NOL3, NOS2, NOS3, NOTCH2, NOTCH3, NOX1, NOX3, NOX4, NPPB, NPPC, NPR3, NPY, NPY1R, NR4A1, NTRK2, OLA1, P2RY2, PAPPA, PAX5, PCNA, PDGFRA, PDGFRB, PEG3, PGF, PIEZO1, PINK1, PIP, PLA2G7, PLCG1, PLK1, POSTN, PPARG, PPIA, PRF1, PRKG1, PRL, PTEN, PTGER4, PTGIS, PTGS2, PTK2, PTPRD, PTX3, PXN, RAC1, RETNLB, RHOA, RHOB, RLN1, RLN2, RLN3, ROCK1, RYR2, SARS1, SARS2, SELENOP, SELP, SERPINA1, SERPINB2, SLC31A1, SLC6A4, SLC8A1, SMAD1, SMAD5, SMAD9, SMARCA4, SNAI2, SOD1, SORL1, SPARC, SPARCL1, SPP1, STAT3, STAT5A, STAT5B, STEAP4, TBX2, TBX4, TEK, TERT, TGFA, TGFB1, TGFBR1, TGM2, THBS1, THPO, TLR4, TMEM70, TNC, TNF, TNFSF10, TNNI3, TP53, TP53BP1, TREX1, TRPC3, TRPC4, TRPC6, TUG1, TXN2, UQCRFS1, UTS2, UTS2B, UTY, VARS2, VEGFA, VEGFB, VIP, VWF

Column: 41598_2025_15539_MOESM1_ESM.xlsx-Sarcoidosis_Gene_List-Unnamed_5
Genes (182): ACE, ACE2, ADAM9, ADAMDEC1, AGER, AGTR1, ANXA11, BACH2, BAD, BAX, BTNL2, C10orf67, CAMP, CASR, CCDC88B, CCL1, CCL17, CCL18, CCL19, CCL2, CCL24, CCL3, CCL4, CCR2, CCR5, CCR7, CD14, CD200R1, CD24, CD274, CD40, CD80, CD86, CDKN1A, CFTR, CHI3L1, CHIT1, CMA1, COL1A1, COL3A1, CR1, CREB1, CRP, CTLA4, CTSS, CXCL10, CXCL11, CXCL5, CXCR3, DEFB1, DICER1, DROSHA, EBI3, EPHA2, F2R, FAS, FCGR1A, FCGR2A, FCGR2C, FCGR3A, FCGR3B, FCRL1, FGF23, FLT1, FN1, FOXP3, GPR137, GREM1, GSTM1, GSTT1, HAVCR1, HAVCR2, HIF1A, HLA-B, HLA-DPB1, HLA-DQA1, HLA-DQB1, HLA-DRB1, HLA-G, HSPA1L, ICOS, IFNA1, IFNA10, IFNA17, IFNA2, IFNG, IL10, IL17A, IL17RA, IL17RC, IL18, IL18R1, IL1B, IL23R, IL2RA, IL2RB, IL2RG, IL33, IL4R, IL6, IL7R, IRF5, ITGAE, JAK2, KALRN, KCNK4, KDR, LBP, LCN2, LGALS3, LTA, MAGI1, MEFV, MIF, MMP1, MMP7, MMP9, MRC1, MSMB, MUC1, MUC5B, MYD88, NCF1, NCOA3, NFKBIA, NLRP3, NOD1, NOD2, NPPB, NTF3, OSM, PDCD1, POMC, PON1, POR, PPARG, PPARGC1A, PRDX5, PTGS2, PTH, RAB23, REG3A, REG3G, S100A8, S100A9, SAA1, SCGB1A1, SELE, SFTPA1, SFTPD, SLC11A1, SMAD2, SMAD3, SMAD7, SPP1, STAT1, TACR1, TBX21, TF, TFF3, TGFB1, TGFB3, TLR1, TLR10, TLR2, TLR3, TLR4, TLR6, TLR7, TLR9, TNC, TNF, TNFRSF1B, TNFSF13B, TREM1, TREM2, TYK2, VDR, VEGFA, VIP, VWF, XAF1

Column: 41598_2025_15539_MOESM2_ESM.xlsx-Asthma_Results_Shiny_GO-Table-2_List_of_differentially_expressed_genes_with_respect_to_the_total_number_of_reported_mapped_genes
Genes (995): A2M, ABCA1, ABCB1, ABI3BP, ABL1, ACAA1, ACE, ACE2, ACKR1, ACO1, ACSL3, ACVR1, ADA, ADAM12, ADAM33, ADAM8, ADAMTS9, ADCY3, ADCY6, ADCY9, ADCYAP1R1, ADGRL1, ADH1B, ADH5, ADIPOQ, ADM, ADORA1, ADORA2A, ADRB2, ADRB3, AGER, AGL, AHR, AIMP1, AKR1B1, AKR1C3, AKT2, ALDH2, ALOX15, ALOX5, ALOX5AP, AMBN, AMBP, AMFR, ANGPT1, ANGPT2, ANK1, ANXA1, ANXA2, ANXA5, AOC1, APOA1, APOE, APOH, AQP1, AQP5, AR, AREG, ARG1, ARG2, ARRB2, ASB3, ATF6, ATF6B, ATG3, ATG5, ATG7, ATP2A2, ATPAF1, AXL, BATF, BAX, BCL2, BCL2L1, BDKRB1, BDKRB2, BDNF, BECN1, BIRC3, BIRC5, BLK, BLTP1, BMPR1B, BMPR2, BNIP3, BPI, BPIFA1, BSG, BST1, BST2, BTK, BTNL2, C3, C3AR1, C4A, C5, C5AR1, CA10, CACNG6, CALCA, CAMP, CASP1, CASP10, CASP3, CASP8, CASR, CAT, CAV1, CBL, CBX4, CCL1, CCL11, CCL15, CCL17, CCL18, CCL19, CCL2, CCL20, CCL21, CCL22, CCL24, CCL26, CCL27, CCL28, CCL3, CCL3L1, CCL5, CCL7, CCN2, CCNB1, CCND1, CCR1, CCR10, CCR2, CCR3, CCR4, CCR5, CCR6, CCR7, CCR9, CD14, CD163, CD1D, CD200, CD209, CD247, CD27, CD274, CD276, CD28, CD38, CD4, CD40, CD44, CD46, CD48, CD53, CD69, CD86, CD8A, CD93, CDH1, CDH13, CDH23, CDHR3, CDK2, CEACAM3, CEACAM6, CEBPB, CFD, CFH, CFL1, CFTR, CHD7, CHI3L1, CHIA, CHIT1, CHML, CHRM1, CHRM2, CHRM3, CHRNA3, CHRNA5, CHRNA7, CISH, CLC, CLCA1, CLDN5, CLDN7, CLEC16A, CLU, CMA1, CNKSR3, CNTLN, COL1A1, COL1A2, COL26A1, COL4A1, COL6A5, COMMD10, COMT, CP, CPA3, CPS1, CRB1, CRCT1, CREB1, CRHR1, CRHR2, CRIM1, CRISPLD2, CRLF2, CRP, CRTAM, CSF1R, CSF2, CSF3, CSMD1, CTCF, CTH, CTLA4, CTNNA1, CTNNA3, CTNNB1, CTNND2, CTSS, CTTN, CX3CL1, CX3CR1, CXCL1, CXCL10, CXCL12, CXCL13, CXCL17, CXCL8, CXCR1, CXCR2, CXCR3, CXCR4, CXCR5, CYBA, CYBB, CYP11A1, CYP1A1, CYP1B1, CYP27B1, CYP2C19, CYP2D6, CYP2E1, CYP2J2, CYP2R1, CYP3A4, CYP3A5, CYSLTR1, CYSLTR2, DAD1, DAG1, DAP3, DCBLD2, DCLK1, DDO, DDX1, DEFB1, DEFB4A, DEFB4B, DENND1A, DENND1B, DEUP1, DGKA, DGKH, DLEU7, DMRT1, DNAH5, DNASE1L3, DOCK10, DPP10, DPP4, DTD1, DUOX1, DUSP1, DUSP10, EBI3, EDIL3, EDN1, EDNRB, EFNA1, EFR3B, EGF, EGFR, EGR1, ELANE, ELF5, ELN, ELP1, EMSY, ENPP1, ENPP2, ENPP3, EPHX1, EPO, EPX, ERBB4, ESM1, ESR1, ETS1, ETV4, F10, F13A1, F2, F2R, F2RL1, F3, FABP5, FADS2, FAM167A, FASLG, FBLN1, FBXL7, FCER1A, FCER2, FCGR2A, FCGR2B, FCGR3A, FCRL3, FCRL5, FFAR2, FFAR3, FGA, FGB, FGF2, FGF7, FGFBP1, FGFBP2, FGFR2, FGG, FHL2, FKBP5, FLG, FLRT2, FLT3LG, FMR1, FN1, FOXA2, FOXA3, FOXO1, FOXO3, FOXP3, FPR2, FSIP1, FSTL1, FTL, FURIN, FUT2, FYN, G6PD, GAB1, GATA2, GATA3, GC, GCLC, GGT1, GHRL, GJA1, GLCCI1, GLP1R, GLRX, GNA12, GNGT1, GNGT2, GRK5, GRN, GSDMA, GSDMB, GSDMD, GSTA1, GSTK1, GSTM1, GSTM3, GSTO2, GSTP1, GSTT1, GZMA, GZMB, HAS2, HAVCR1, HAVCR2, HDAC2, HDAC4, HDC, HERC5, HEXB, HHIP, HIF1A, HIPK3, HLA-B, HLA-C, HLA-DOA, HLA-DPA1, HLA-DPB1, HLA-DQA1, HLA-DQA2, HLA-DQB1, HLA-DRA, HLA-DRB1, HLA-E, HLA-G, HLX, HMGB1, HMGCR, HMOX1, HNMT, HPGDS, HPSE2, HRH1, HRH4, HSD3B1, HSP90B1, HSPB1, HSPD1, HTR2A, HTR3A, HTR4, ICAM1, ICOS, ICOSLG, IDO1, IFIH1, IFNA1, IFNB1, IFNG, IFNGR1, IFNL1, IFRD1, IGFBP3, IGSF3, IKZF2, IKZF3, IKZF4, IL10, IL10RB, IL11, IL11RA, IL12A, IL12B, IL13, IL13RA1, IL15, IL16, IL17A, IL17C, IL17F, IL17RA, IL17RB, IL17RE, IL18, IL18BP, IL18R1, IL18RAP, IL19, IL1A, IL1B, IL1R1, IL1R2, IL1RAPL1, IL1RN, IL2, IL20, IL21, IL22, IL23A, IL23R, IL25, IL26, IL27, IL2RA, IL2RB, IL3, IL31, IL33, IL33R, IL36A, IL36B, IL36G, IL36RN, IL37, IL38, IL4, IL4R, IL5, IL5RA, IL6, IL6R, IL6ST, IL7, IL7R, IL9, IL9R, INHA, INHBA, INPP4A, INSIG2, IRAK3, IRAK4, IRF1, IRF3, IRF4, IRF7, ITGA2, ITGA4, ITGB1, ITGB2, ITGB3, ITGB4, ITK, ITLN1, JAG1, JAG2, JAK1, JAK2, KANK1, KCNIP4, KCNMB1, KDM4B, KDR, KIF3A, KIFC1, KIR2DL2, KIR2DL3, KIR2DL4, KIR2DS2, KIT, KITLG, KLF2, KLHL5, KLK3, KLK5, KLK9, LAMA3, LAMA4, LAMB3, LAMC2, LCN2, LEP, LEPR, LGALS1, LGALS13, LGALS3, LGALS7, LGALS9, LPIN2, LRG1, LRP1, LRRC32, LTA, LTA4H, LTB4R, LTB4R2, LTBP1, LTC4S, LTF, LY86, LY96, LYN, LYNX1, LYRM9, MALT1, MAML3, MAP2K3, MAP2K4, MAP3K1, MAPK1, MAPK3, MAVS, MBL2, MCAM, MED24, MEFV, MEOX1, METTL24, MFAP4, MIB1, MIF, MKLN1, MMP1, MMP12, MMP16, MMP2, MMP21, MMP25, MMP28, MMP3, MMP7, MMP9, MPL, MPO, MR1, MRC1, MRGPRX2, MRPL42, MS4A2, MTHFR, MTNR1A, MUC1, MUC19, MUC2, MUC22, MUC4, MUC5AC, MUC5B, MUC7, MUSK, MYADM, MYB, MYCN, MYD88, MYH11, MYH15, MYLK, NAGA, NAT1, NAT2, NDFIP1, NEIL1, NFAT5, NFATC1, NFATC2, NFATC2IP, NFE2L2, NFIA, NFKB1, NFKBIA, NGF, NHERF1, NIBAN1, NKX2-1, NLRP1, NLRP3, NLRP4, NOD1, NOD2, NOS1, NOS2, NOS3, NOTCH1, NOTCH2, NOTCH4, NOX4, NPPA, NPS, NPSR1, NPY, NQO1, NR3C1, NR3C2, NR4A3, NTF3, NTF4, NTRK2, OCA2, OPN3, OPRK1, OPRM1, OR2AG2, OR6X1, ORMDL3, OSM, OXA1L, OXSR1, P2RX7, P2RY12, P2RY13, P2RY2, PAFAH1B1, PARK7, PARP1, PBX2, PCDH1, PCDH15, PCDH20, PCDH9, PDCD1, PDCD1LG2, PDCD4, PDE11A, PDE4D, PDE8A, PDE9A, PDHA1, PEBP1, PECAM1, PGAP3, PHF11, PI3, PIK3CD, PIM2, PIN1, PKDCC, PKM, PLA2G10, PLA2G2A, PLA2G4A, PLA2G7, PLA2R1, PLAU, PLAUR, PLD1, PLD2, PLXNA4, PMCH, PMEL, PNMT, PON1, PON2, POSTN, PPARG, PPL, PPP1R12B, PPP5C, PRG2, PRKAA2, PRKCA, PRKCE, PRKCQ, PRKG1, PRMT1, PROC, PROS1, PSAP, PSMD3, PSORS1C1, PTEN, PTGDR, PTGDR2, PTGER2, PTGER3, PTGER4, PTGES, PTGS1, PTGS2, PTHLH, PTPN22, PTPN6, PTPRD, PTPRE, PTTG1IP, PTX3, PYHIN1, RAB11FIP2, RAC1, RACK1, RAD50, RAMP1, RANBP6, RAP1GAP2, RARRES2, RASGRP4, RBM17, RBP4, RETN, RETNLB, RGS2, RGS4, RGS5, RGS7BP, RHOA, RIGI, RIOX2, RIPK2, RNASE2, RNASE3, RNF39, RORA, RORC, RPS6KA1, RUNX2, RUNX3, RYR2, S100A8, S100A9, S100B, S1PR1, S1PR3, SCG3, SCGB1A1, SCGB1C1, SCGB1D4, SCGB3A2, SDC4, SELE, SELL, SELP, SEMA3A, SEMA3D, SEMA3E, SEMA4A, SEMA7A, SERBP1, SERPINA1, SERPINB10, SERPINB2, SERPINB3, SERPINB4, SERPINB5, SERPINE1, SERPINE2, SETD7, SETDB2, SFRP4, SFTPA1, SFTPA2, SFTPB, SFTPC, SFTPD, SH2B3, SHH, SIGIRR, SIGLEC8, SIM2, SIRT1, SIX1, SKP2, SLC11A1, SLC22A4, SLC22A5, SLC24A2, SLC24A3, SLC25A46, SLC26A4, SLC26A9, SLC30A4, SLC30A8, SLC44A1, SLC6A11, SLC6A4, SLC6A7, SLPI, SLURP1, SMAD2, SMAD3, SMARCA4, SMARCD1, SMC3, SOCS1, SOCS3, SOCS5, SOD1, SOD2, SOD3, SOX18, SOX2, SOX9, SPATS2L, SPDEF, SPINK5, SPON2, SPP1, SPRR2B, SPRY2, SPTBN2, SRGAP3, SSH1, ST6GAL1, STARD13, STAT1, STAT2, STAT3, STAT4, STAT5A, STAT5B, STAT6, STIP1, STK10, STOML2, SVEP1, SYNE2, SYNPO2, TAC1, TAC3, TAC4, TACR1, TACR2, TAF7, TAFA2, TAGLN, TAGLN2, TAOK3, TBCD, TBX21, TBXA2R, TBXT, TEK, TET1, TFF2, TGFA, TGFB1, TGFB2, TGFBR1, TGFBR2, TGFBR3, TGM2, THBS1, TIMD4, TIMP1, TIPE2, TJP1, TLE4, TLN1, TLR1, TLR10, TLR2, TLR3, TLR4, TLR5, TLR6, TLR7, TLR8, TLR9, TNC, TNF, TNFAIP3, TNFRSF10B, TNFRSF11B, TNFRSF13B, TNFRSF14, TNFRSF1A, TNFRSF1B, TNFRSF4, TNFRSF6B, TNFSF10, TNFSF12, TNFSF13B, TNFSF14, TNFSF15, TNFSF4, TNS1, TNXB, TOLLIP, TP53, TPO, TPSAB1, TPSB2, TPSD1, TPSG1, TPT1, TREM1, TRG, TRIM8, TRPA1, TRPC1, TRPC3, TRPM3, TRPM8, TRPV1, TRPV2, TRPV4, TSBP1, TSLP, TSPO, TTC19, TUSC3, TWIST1, TXN, UBE3C, UGT1A6, UNC119, USP15, UTS2, VAV3, VCAM1, VDR, VEGFA, VSIR, VTN, WDR36, WFDC2, WNT3A, WNT5A, XCL1, XDH, XIAP, XKR6, XPR1, XRCC1, XRCC3, YAP1, ZBTB10, ZBTB38, ZFP36, ZNF331, ZNF365, ZNF432, ZNF665, ZNF71, ZPBP2, ZYX
